Gene lists read by software from the paper's tables and supplementary files (Rummagene). Names were converted to human gene symbols, whatever the organism studied; row order is not kept.

Genes (54): ATAD2 AURKA BRCA2 C21orf58 CBX5 CDC45 CDCA2 CDCA3 CDCA5 CENPK CIP2A DSE DTL FADS2 FOXM1 H2AC11 H2AC12 H2AC13 H2AC14 H2AC15 H2AC17 H2AC20 H2AC6 H2AC7 H2AC8 H2BC11 H2BC12 H2BC13 H2BC14 H2BC15 H2BC17 H2BC21 H3C12 H3C4 HMMR IDI1 KIF24 KNTC1 MAP3K13 MCM4 NCAPG NEMP1 NUSAP1 ORC1 PCNA PLAGL2 POLE PRR11 SKA3 SKP2 TCF19 TK1 WDHD1 XRCC3
Column: 41467_2021_26083_MOESM4_ESM.xlsx-Fig_4D-Gene; 41467_2021_26083_MOESM4_ESM.xlsx-Fig_4D-Gene_1

Genes (52): AFMID CCHCR1 CDS2 CSTF1 DCAF16 DZIP3 EHHADH H2AC11 H2AC12 H2AC13 H2AC14 H2AC15 H2AC17 H2AC20 H2AC6 H2AC8 H2BC11 H2BC12 H2BC13 H2BC14 H2BC15 H2BC17 H2BC21 H3C4 HNRNPA1 INTS7 KCTD9 LMBRD2 MRPL57 NAB2 NTAQ1 NUDCD2 NUDT2 OIP5 PCNT POFUT1 PPWD1 PRKDC PRPF38A PXMP2 RSRC2 SKA2 SOCS4 TMEM258 TSPYL4 TULP3 UFD1 USP5 WDR37 ZAR1L ZFPL1 ZFYVE21
Column: 41467_2021_26083_MOESM4_ESM.xlsx-Fig_4D-Upstream_as_gene; 41467_2021_26083_MOESM4_ESM.xlsx-Fig_4D-Upstream_as_gene_1

Genes (65): ATAD2 BRCA2 C21orf58 CDC45 CDCA2 CDCA3 CDCA5 CDCA8 CENPK DTL EME1 FANCB FOXM1 GINS3 H2AC11 H2AC12 H2AC13 H2AC14 H2AC15 H2AC17 H2AC20 H2AC7 H2AC8 H2BC11 H2BC12 H2BC13 H2BC14 H2BC15 H2BC17 H2BC21 H2BC26 H3C12 H3C4 HAUS8 HMMR IFI27L1 KIF15 KIF20A KIF24 KNTC1 LIG1 MCM4 MCM8 NCAPG NDC80 NEMP1 OIP5 ORC1 PCLAF PCNA POLD3 POLE PRIMPOL RAB36 RAD51AP1 RECQL4 RMI1 SASS6 SKA3 TACC3 TCF19 TK1 WDHD1 WDR62 XRCC3
Column: 41467_2021_26083_MOESM4_ESM.xlsx-Fig_4F_G-Dataset_4SU_new_down-regulated_p_0_05

Genes (65): AFMID AIRIM BRD8 CASP3 CCHCR1 CDS2 DCAF16 DDX24 EHMT1 FERRY3 H2AC11 H2AC12 H2AC13 H2AC14 H2AC15 H2AC17 H2AC20 H2AC25 H2AC6 H2AC8 H2BC11 H2BC12 H2BC13 H2BC14 H2BC15 H2BC17 H2BC21 H3C4 HNRNPK INTS7 KCTD9 KIAA1143 LIPT2 LRRC14 METTL4 MOSPD2 MRPL27 MRPL57 MYO9B NAB2 NTAQ1 NUDCD2 NUDT2 NUSAP1 PCNT PPWD1 PRKDC PRPF38A PRSS54 PXMP2 RSPH14 RSRC2 SOCS4 THAP8 TMEM129 TRIP4 TRMT13 TRMT6 TULP3 UFD1 USP5 ZAR1L ZFPL1 ZFYVE21 ZSWIM9
Column: 41467_2021_26083_MOESM4_ESM.xlsx-Fig_4F_G-Unnamed_4

Paper: PMC8497571
